Paper: PMC3256240
Gene lists read by software from the paper's tables and supplementary files (Rummagene). Names were converted to human gene symbols, whatever the organism studied; row order is not kept.

Column: 1471-2164-12-592-S1.DOC-0-Target_Gene
Caption: The work flow of our method of identifying dysfunctional modules is shown in Figure **1**  Additional file 1List of selected target genes and sample distance of 21 expression profiles  Click here for file
Genes (80): ACAA2, ACAT1, ALDOA, ALS2CL, ANKS1B, ANPEP, ANXA7, ARL2, ASAH1, ATPAF1, B2M, BMP4, BSDC1, CAD, CBX8, CCL7, CLTA, CMYA5, CNTNAP1, COPS5, CREM, CRH, CYBB, DAD1, DCAF8, DLAT, EIF1AX, EPHB6, EPO, F3, FBXO22, FNDC5, FNTA, GABARAPL2, HINT1, HMGN1, INPPL1, INSIG2, KCNMA1, KIR2DL4, LAMTOR5, MAPK8IP3, MPC1, MRPL12, MSH2, MTHFD2, NCAM2, NDUFV1, NISCH, NRGN, OTUD4, PPP2R2A, PRMT1, PRUNE1, PSMA1, RAB21, REXO2, RNF2, RPS27L, SEC63, SLC3A2, SNAP29, SOD2, SOX10, SPRY4, SRSF11, SUCLA2, TAF15, TNFAIP8, TRAP1, TRIM3, TSPOAP1, UNC13D, VDAC1, VPS29, VTA1, WWP1, ZFYVE9, ZNF44, ZNF512B

Column: 1471-2164-12-592.nxml--CHD_genes_in_this_module; 1471-2164-12-592.pdf-1-CHD_genes_in_this_module
Caption: of 60 candidate disease genes. The top ten candidate genes are shown in Table **3**  Top 10 candidate disease genes and supporting evidenceHAND2FOSNOTCH2MLLT4THBS1MAPK14ELK1MAPKAPK5DCNNUMB
Genes (10): ACTC1, ACVR2B, CITED2, ELN, FLNA, GATA6, MYBPC3, MYH11, MYH7, NKX2-5

Column: 1471-2164-12-592.nxml--CHD_genes_in_this_module_and_with_this_GO_term; 1471-2164-12-592.pdf-3-CHD_genes_in_this_module_and
Caption: of 60 candidate disease genes. The top ten candidate genes are shown in Table **3**  Top 10 candidate disease genes and supporting evidenceHAND2FOSNOTCH2MLLT4THBS1MAPK14ELK1MAPKAPK5DCNNUMB
Genes (8): ACTC1, ACVR2B, CITED2, FLNA, GATA4, GATA6, MYBPC3, NOTCH1

Column: 1471-2164-12-592.nxml--Gene
Caption: of 60 candidate disease genes. The top ten candidate genes are shown in Table **3**  Top 10 candidate disease genes and supporting evidenceHAND2FOSNOTCH2MLLT4THBS1MAPK14ELK1MAPKAPK5DCNNUMB
Genes (10): AFDN, DCN, ELK1, FOS, HAND2, MAPK14, MAPKAPK5, NOTCH2, NUMB, THBS1

Column: 1471-2164-12-592-S2.DOC-0-Gene
Caption: Totally, our method resulted in a connected CHD subnetwork consisting of 498 nodes and **2**  Additional file 2Genes in each module  Click here for file
Genes (475): A2M, ABL1, ACAA2, ACAT1, ACTA1, ACTB, ACTC1, ACTG1, ACTN1, ACTN2, ACTN4, ACVR1, ACVR1B, ACVR2B, AFDN, AHSA1, AIFM1, AKR1B1, AKT1, AKTIP, ALAS2, ALDOA, ALS2CL, ANK1, ANKS1B, ANPEP, ANXA7, AP2A1, AP2M1, APBB1, APC, APEX1, APOA1, APP, ARAF, AREG, ARL2, ARL4D, ASAH1, ASS1, ATF1, ATP5F1B, ATP6V1E1, ATPAF1, AURKA, AURKAIP1, B2M, BAG6, BCL6, BCR, BEX3, BGN, BLOC1S1, BMP4, BMPR1A, BRF1, BRF2, BSDC1, CAD, CALM1, CALR, CAMK2A, CAMK2D, CAMK2G, CASP7, CBL, CBX8, CCL7, CCNH, CCR10, CCR5, CCT5, CD163, CD44, CD74, CD8A, CDC25B, CDC37, CDC42, CDKN1A, CDKN2A, CENPT, CHD6, CHRD, CIRBP, CISH, CITED2, CKAP5, CLPX, CLTA, CLTC, CMYA5, CNTNAP1, COIL, COL18A1, COL1A1, COPB1, COPS4, COPS5, COPS6, CREB1, CREBBP, CREM, CRH, CRHR2, CRIP2, CRK, CSF1R, CSNK2A1, CSNK2A2, CSNK2B, CTBP2, CTSL, CXCR4, CYBB, CYC1, CYCS, DAD1, DAG1, DBI, DCAF8, DCN, DDX3X, DDX5, DIDO1, DLAT, DMD, DNAJA1, DTNBP1, DUSP3, DVL3, DYNC1H1, DYNLL1, E2F1, EHHADH, EIF1AX, EIF1B, EIF2B1, EIF4EBP1, EIF4G1, EIF5, ELK1, ELN, ENG, EP300, EPB41, EPHB6, EPO, EPOR, ERH, ESR1, ETS2, EWSR1, F3, FBLN1, FBLN2, FBN1, FBN2, FBXO22, FBXO3, FHL2, FLNA, FNBP1, FNDC5, FNTA, FOS, FSCN1, FURIN, FYN, GABARAPL2, GATA4, GATA6, GEMIN4, GRB2, GSK3B, GSTK1, HAND2, HECTD1, HINT1, HIPK2, HLA-G, HMGN1, HMOX2, HSP90AA1, HSPA1A, HSPA8, HSPA9, HSPB1, HTRA1, IFNAR1, IGF1, IGF1R, IGFBP3, IGFBP7, IGSF1, IKBKG, ILF3, ILK, INHBA, INHBB, INPPL1, INSIG2, IQGAP1, IRS4, ITGA5, ITGB2, JAG1, KCNMA1, KIR2DL4, KLF2, KLHL12, KPNB1, LAMTOR5, LEP, LGALS3, LGALS3BP, LMNA, LNX1, LRP1, LTBP1, LYZ, MAGED1, MAP2K1, MAP2K4, MAP3K3, MAPK1, MAPK14, MAPK8IP3, MAPK9, MAPKAPK3, MAPKAPK5, MATR3, MBIP, MCC, MCL1, MCM2, MCM7, MCRS1, MDFI, MDK, MDM4, MED31, MED4, MED9, MIF, MMAB, MMP2, MMP9, MPC1, MPG, MRPL12, MSH2, MSH6, MTA1, MTHFD2, MTOR, MYBPC3, MYH11, MYH7, MYH9, MYOC, MYOD1, NBN, NCAM2, NCOA1, NCOA3, NCOA6, NDUFV1, NEDD8, NFKB1, NFKBIA, NFKBIB, NID2, NISCH, NKX2-5, NME1, NOL12, NOLC1, NOTCH1, NOTCH2, NOTCH3, NRGN, NTHL1, NUCLEOLIN, NUDT21, NUMB, OTUD4, PAK1, PAX6, PDCD6, PDE6D, PDGFRB, PDHX, PDK2, PHB2, PHC2, PIAS4, PIK3C3, PIK3R1, PLCG1, PNKP, POLR1D, PPARG, PPCDC, PPP1CA, PPP1R9B, PPP2CA, PPP2CB, PPP2R1A, PPP2R2A, PRKACA, PRKD1, PRKDC, PRKG1, PRMT1, PRNP, PRR5, PRTN3, PRUNE1, PSEN1, PSMA1, PSMA3, PSMC2, PSMC4, PSMC5, PSMD11, PSMD13, PSMD8, PTK2, PTP4A3, PTS, PXN, RAB11A, RAB1A, RAB21, RAB5A, RAB5IF, RABGGTB, RAC1, RAD23A, RAF1, RALA, RAN, RANGAP1, RBX1, RELA, REXO2, RGS2, RHOB, RING1, RIPK2, RIPK3, RNF2, RNPS1, RPL7, RPS27A, RPS27L, RPS6KA4, RPS6KB1, RRAD, S100A4, SAP18, SAT1, SCP2, SEC63, SETDB1, SGCA, SIN3A, SLC3A2, SMAD1, SMAD2, SMAD4, SMAD5, SMAD7, SNAP29, SNCA, SNW1, SNX2, SOD2, SORBS1, SOX10, SPRY4, SQSTM1, SRC, SREBF2, SREK1, SRF, SRI, SRSF11, STAMBP, STAT3, STAT5B, STUB1, STX1A, STX4, STX5, SUCLA2, SUFU, SUMO1, SYNE1, SYNJ2BP, TAF1, TAF15, TBCD, TBP, TBX5, TCF3, TEAD1, TFAP2A, TFCP2, TFE3, TGFB1, TGFBR2, TGFBRAP1, TGM2, TGS1, THBS1, THRA, TJP1, TLE5, TLN1, TM4SF1, TNFAIP8, TNFRSF1A, TNFRSF1B, TNIP2, TNNI3, TNNI3K, TOB1, TOP1, TP53, TRAF2, TRAF4, TRAF6, TRAP1, TRIM29, TRIM3, TRIM63, TRIP6, TSC2, TSC22D1, TSPO, TSPOAP1, TTN, UBB, UBE2D1, UBE2D2, UBE2I, UBE2L3, UBE3A, UCN, UNC119, UNC13D, UXT, VCL, VDAC1, VDR, VIM, VPS29, VPS72, VTA1, VTN, WAS, WIPF1, WWP1, XRCC1, XRCC6, YWHAE, YWHAG, YWHAQ, YWHAZ, ZBTB16, ZFYVE9, ZNF44, ZNF512B

Column: 1471-2164-12-592-S6.DOC-0-Gene
Caption: by integrating module memberships, network centrality analysis and GO semantic similarities (See Additional File **6**)  Additional file 6Details of prioritizing of candidate disease genes by module analysis and robustness analysis of identified modules  Click here for file
Genes (60): ACTN2, ACVR1B, AFDN, ASS1, BGN, BLOC1S1, CAMK2G, CRIP2, CRK, DCN, DMD, EIF4EBP1, ELK1, ENG, FBLN1, FBLN2, FBN1, FBN2, FOS, FSCN1, FURIN, HAND2, HIPK2, IGSF1, INHBA, INHBB, LEF1, LGALS3, LMNA, LYZ, MAPK14, MAPKAPK5, MYH9, NFKB1, NID2, NOTCH2, NOTCH3, NUMB, PDGFRB, PIAS1, PPP1R9B, PRR5, PRTN3, PSEN2, RALA, RIPK3, SGCA, SNW1, SNX2, SYNE1, TFAP2A, TGFBRAP1, THBS1, TJP1, TLN1, TNFRSF1B, TRAF2, UXT, VPS72, WIPF1
